Source: Rummagene, which extracts columns of genes from supplementary tables. Genes are given as human symbols even where the study used another organism, and not in the table's order.

Genes (85): XPA, NOTCH2, ARID2, TENT5C, IL7R, PTCH1, TNFRSF14, ERBB2, BUB1B, MSH2, SETD2, FAS, FLCN, RECQL4, SMARCA4, FGFR2, PMS2, CRLF2, PRDM1, CDK12, AMER1, FANCG, NBN, GNAS, ECT2L, MPL, MUTYH, PIK3R1, MEN1, ALK, PPP2R1A, XPC, WRN, KDM6A, BMPR1A, ATM, BRAF, KIT, GATA2, FANCC, KMT2C, FANCA, PMS1, PAX5, SMARCB1, CDH1, ERCC2, ERCC4, TSC2, MET, FANCD2, EP300, RB1, ASXL1, TSHR, TNFAIP3, FBXO11, TET2, ERCC5, MLH1, BRCA2, BAP1, BCL6, PIK3CA, BRIP1, CBLB, ATRX, FLT3, BLM, APC, CARD11, ARID1A, TSC1, PALB2, FANCE, RET, BRCA1, EZH2, HNF1A, TP53, NOTCH1, KDR, EGFR, EXT2, PDGFRA
Column: pone.0094554.s002.xlsx-Table_S3-Unnamed_5
Caption: All variants reported in this publication are listed in Table S1 in **File S1**  Supporting tables. Table S1, Variants in cancer-susceptibility genes observed in the cohort. Table S2, Positions with a minor allele in the reference sequence. Table S3, Common variants with ancestry-dependent allele frequencies. Table S4, Per-gene statistics.(XLSX)  Click here for additional data file

Genes (157): EGFR, AMER1, DNMT3A, KRAS, MEN1, U2AF1, SMARCA4, MLH1, CD79A, MUTYH, BCOR, TSC1, PMS1, MAP2K4, BLM, APC, CYLD, SUFU, CBL, GATA1, SRSF2, KIT, SDHC, FOXL2, JAK3, PHOX2B, ERCC3, GATA2, JAK1, TENT5C, CRLF2, BUB1B, SDHB, BRIP1, GNAS, SMAD4, CDKN2A, SETD2, CDK12, EP300, SMARCB1, MET, PIK3R1, BRAF, RECQL4, CD79B, IDH1, PTCH1, AKT1, PRDM1, ARHGAP26, CBLB, WT1, PHF6, BRCA2, FANCF, NPM1, PDGFRA, ARID2, KDM6A, PRKAR1A, PPP2R1A, TSHR, NBN, RB1, FGFR2, DDB2, ABL1, TSC2, CHEK2, MED12, FANCA, BRCA1, XPA, HRAS, NOTCH1, NF2, FANCD2, EZH2, PALB2, FANCE, CTNNB1, NOTCH2, HNF1A, DNM2, TNFRSF14, ATRX, BCL6, ARID1A, SDHD, PMS2, GNA11, PTEN, TET2, FLT3, KMT2C, CIC, MSH6, ECT2L, DICER1, CARD11, PTPN11, BMPR1A, VHL, FAS, RET, FLCN, XPC, MSH2, GPC3, STK11, ERBB2, ALK, EXT2, FGFR3, EXT1, ERCC5, XPO1, NRAS, NFE2L2, ERCC4, ATM, CDC73, PBRM1, TNFAIP3, ZRSR2, JAK2, SOCS1, CREBBP, FBXW7, SF3B1, ASXL1, FUBP1, GNAQ, MYD88, WAS, ERCC2, KDR, SMO, FANCG, IL7R, CDH1, WRN, MPL, FH, BAP1, TP53, PIK3CA, FANCC, FBXO11, NF1, CEBPA, CDK4, GATA3, KLF6, KDM5C, PAX5
Column: pone.0094554.s002.xlsx-Table_S4-GENE

Paper: PMC3984285
